Paper: PMC7384333
Source: Rummagene, which extracts columns of genes from supplementary tables. Genes are given as human symbols even where the study used another organism, and not in the table's order.

Column: medscimonit-26-e922680.nxml--Gene_symbol
Caption: 3 datasets (Figure 1), consisting of 254 downregulated DEGs and 61 upregulated DEGs (Supplementary **Table 2**)  Functional roles of 10 hub genes with prognostic significanceSPP1ENGCAV1ATF3TOP2ACOL1A1CATTGFBR2ANGPT1PAICS
Genes (10): ANGPT1 ATF3 CAT CAV1 COL1A1 ENG PAICS SPP1 TGFBR2 TOP2A
